Paper: PMC2684023
Source: Rummagene, which extracts columns of genes from supplementary tables. Genes are given as human symbols even where the study used another organism, and not in the table's order.

Column: emboj2009114s18.xls-Tabelle1-Supplementary_table_5
Caption: Supplementary Table S3
Genes (9): AURKB, CDC16, CDC27, KIF11, MAD2L1, PLK1, SGO1, SKA1, SKA3

Column: emboj2009114s17.xls-Sub-cluster_C13orf3-Supplementary_table_2
Caption: Supplementary Table S2
Genes (132): ACACB, ACTR5, ADAMTS12, AMIGO1, APOL1, ARHGAP17, ARHGEF19, ATXN10, BLOC1S4, BMPR1A, BTRC, C6orf58, CASP5, CCBE1, CCDC68, CCL25, CCT8, CDCA5, CDH2, CEND1, CENPE, CLMB, CST9L, DDB1, DDX41, DMTN, DNTTIP2, DPH6, EFTUD2, EGR4, EIF3E, EIF3I, ENPP5, EPHX2, ETV6, FAM178B, FBL, FBXW8, GAPDH, GCM2, GPR3, GRIK2, GSK3A, GTSE1, IK, KCTD14, KIAA0586, KIF11, KLHL2, KNL1, KPNB1, KRT23, LRRTM2, MAGOH, MAOA, MARCHF7, MCM6, MEGF10, METTL25, MFSD6L, MIS12, MORC3, MTCL2, NAGK, NARS2, NDC80, NELFB, NUF2, NUTF2, NXPE3, OR2Z1, OR5P3, PAFAH1B1, PCF11, PDE4DIP, PIGC, PIGU, PLK1, PLPP2, PLPPR4, PLRG1, PLXNA1, POLE2, POLR2A, POMGNT1, RAET1L, RAN, RARS1, RETREG2, RPL27, RPL37, RPLP0, RPRD1A, RPS16, RPS24, RPS26, RPS27A, RPS5, RPS7, SAMHD1, SEC14L2, SEPTIN12, SERPINI2, SF3B4, SF3B6, SGO1, SKA1, SKA3, SLC38A7, SLU7, SMU1, SNRNP200, SNRPB, SNU13, SRPX, STXBP2, TBC1D14, TEX29, TM4SF1, TNNI3K, TTYH1, TUBA1A, TUBA1C, TUBA3E, TUBA4A, UBB, UBE2K, UBFD1, ULBP2, UNC13D, USP37, WEE1

Column: emboj2009114s17.xls-Sub-cluster_C13orf3-Unnamed_1
Caption: Supplementary Table S2
Genes (131): ACACB, ACTR5, ADAMTS12, AMIGO1, APOL1, ARHGAP17, ARHGEF19, ATXN10, BLOC1S4, BMPR1A, BTRC, C6orf58, CASP5, CCBE1, CCDC68, CCL25, CCT8, CDCA5, CDH2, CEND1, CENPE, CLMB, COX19, CST9L, DDB1, DDX41, DMTN, DNTTIP2, DPH6, EFTUD2, EGR4, EIF3E, EIF3I, ENPP5, EPHX2, ETV6, FBL, FBXW8, GAPDH, GCM2, GPR3, GRIK2, GSK3A, GTSE1, IK, KCTD14, KIAA0586, KLHL2, KNL1, KPNB1, KRT23, LRRTM2, MAGOH, MAOA, MARCHF7, MCM6, MEF2B, MEGF10, METTL25, MIS12, MORC3, MTCL2, NAGK, NARS2, NDC80, NUF2, NUTF2, NXPE3, OR2Z1, OR5P3, PAFAH1B1, PCF11, PDE4DIP, PIGC, PIGU, PLK1, PLPP2, PLRG1, PLXNA1, POLE2, POLR2A, POMGNT1, RAET1L, RARS1, RETREG2, RPL27, RPL37, RPLP0, RPS16, RPS24, RPS27A, RPS4X, RPS5, RPS7, RTL5, SAMHD1, SCAF8, SEC14L2, SERPINI2, SF3B4, SGO1, SKA3, SLU7, SMU1, SNRNP200, SNRPB, SNU13, SRPX, STXBP2, TAF15, TBC1D14, TEX29, TM4SF1, TNNI3K, TRIM39, TTYH1, TUBA1A, TUBA1C, TUBA3E, TUBA4A, TUBA4B, TUBB, UBA52, UBB, UBE2K, UBFD1, ULBP2, UNC13D, USP37, WBP1, WEE1
